Paper: PMC4358659 (part 1 of 3)
Gene lists read by software from the paper's tables and supplementary files (Rummagene). Names were converted to human gene symbols, whatever the organism studied; row order is not kept.

Column: msb0011-0787-sd4.xlsx-Uncommon_SAINT-Filtered_Prey-Unnamed_1
Caption: reflected the majority (345 out of 355) of the detected interactions (Supplementary Tables S4, **S5**)
Genes (10): GDI1 IMP4 UBA2 YTHDC1 UBP1 RRP9 DIS3 SMCHD1 POGZ PARN

Column: msb0011-0787-sd6.xlsx-Sheet1-Unnamed_1
Caption: employed a similar SAINT scoring strategy and threshold (≥ 0.85) as above (Supplementary Tables **S7**)
Genes (1439): DDX52 NOL11 CDSN SNRPD2 DKC1 MTSS1 EEF2 THOC6 APOBEC3C PTDSS1 RBM8A BRI3BP NUP188 ABCD1 PPIA PEX11B SRSF9 SFPQ SNAP23 ZNF593 RPL7L1 THOC2 DEK MGAT2 CCDC137 ZFP91 RFC3 EI24 URB2 WAPL ZEB2 DOCK7 TP53BP1 FRG1 MYO5A PWP2 RABL3 IMP3 HDAC5 SP110 ENO1 POLDIP3 DDX46 SAMHD1 P4HB TPM3 SMC4 XRCC1 LIG3 SLC67A1 TEP1 SF3A1 NOC4L GZF1 NUMA1 RPL5 ATM RAC2 ISY1 HS2ST1 ZNF622 TMED2 TAPBP PRRC2C DDX27 LARP7 LANCL2 RPS20 HNRNPM YLPM1 SRP72 FAR2 RPL35 ELAVL1 MDC1 PRPF8 WDR3 POLR2G HADHB ATAD1 HNRNPC RBM6 DNAJC21 TYK2 WBP11 ACTG1 RPLP1 CAPZB EXOG DSC3 DDX10 POU4F2 H2AZ2 ETV6 SRSF11 SEC61B H1-3 AZGP1 ABCF2 HSPA5 RFC4 FAR1 INO80C CSNK1A1 RPP25 GPX4 BAZ2A BUB3 RPL4 OSBPL8 FERMT3 CAT POP4 SMC6 CFAP20 POLR1G GNL3L SEC13 PCNT NUP205 MYO1C DNMT3A RFC1 CPSF6 RALY RPL6 ZMYM4 NKRF STK10 CTNNAL1 MVP TOR4A DSG1 CPNE2 PDS5B GATAD2B CHD4 UTP25 ARF3 TOP2B H1-0 CLPTM1L SNX6 RRP8 KPNA4 EGR2 PRPF4 PIP4K2A KDM5A BCL7A EIF3B NIPBL POM121C EIF5B MOGS LEO1 TLN1 TERF2 NUP155 INTS3 FCGR1A DNAJB11 AP2B1 RRP15 PAXBP1 RPL30 NUDT21 RPS19BP1 MYCBP2 MRPS7 HNRNPH2 NUP210 MED12 OGT AKAP17A NCBP1 PDF BOP1 AKAP8 HMGB2 DDX49 SNTB1 HSPA9 HSD17B11 GLIPR2 TTN HNRNPF RAB13 RPS24 LYZ DOCK5 UXS1 KPNB1 VAPA PARP4 XRCC5 NUP62 SNRPC GSDMA HTATSF1 LUC7L3 GPX1 KIAA2013 PPP1R10 SEH1L DSC1 IMMT LSM4 H3C15 LEMD3 ERH FASN TECR TMEM214 NUP42 NUP93 SSR1 POLR2E SMARCA5 MLEC LLPH G3BP1 CDC5L MAP7D1 EP400 NDUFB10 WDR36 DDRGK1 TOMM40 DDX24 PSMD2 H1-2 RPS29 SDCBP DDX39A LEMD2 CWC22 RUVBL2 TBL3 COL4A2 EHMT1 UQCR10 DMAP1 SON NOP53 XPC PURA POLR2A ELMO2 MGST1 CRNKL1 DDX54 LAMB1 PLAUR MNDA CACYBP SPEN DHX9 STT3A RBM14 EIF3L CSNK2A1 SYMPK NMD3 NOL12 CASP14 ZC3H14 MAGT1 PRPF19 NUP85 DHX8 ZC3H13 ZBTB7A RPS17 SRRM2 CDK12 MCM3 RSBN1L FUS ACOT9 FLG2 PURB RTCB PCID2 MPHOSPH8 EIF6 MCM5 AAAS DSP CLIC1 RPL26 UTP4 UBL5 TRIM21 TOP2A NAT10 CHD7 SUZ12 MIDEAS THOC1 TM9SF4 METAP1 ITPR1 RTCA SRSF2 LSM6 CELF1 PELP1 INO80 DNAJA2 PRKRA ZFR EXOSC4 TRAM1 XRN2 DYNLL1 PKP1 NUP153 TGM1 JUND ZMYND8 CBX5 CYBA GOLGA2 DNAJC13 SLC25A17 ZCCHC8 RBBP7 CTR9 GDF15 NUP98 CDKN2AIP SNRPB RBM15 MYO1E ACTBL2 TCOF1 RAD50 ITGB2 NFRKB NIPSNAP2 PTRH1 DDX17 RBM12B ELMO1 RPF2 CREB1 MYO1G TGM3 SLC25A6 INTS9 STAU1 DGKZ GTF3C4 WDR82 ADAR SAMM50 SMC2 CCNL1 BAK1 CENPV NCBP2 QKI CPSF2 CALML5 OLA1 PNKP ABCD3 HMGA1 FMNL2 H3-3A RBM42 STOM BPTF ZNF207 AHCTF1 RPS15 NOC2L SLC25A40 SMARCA4 MEF2D SNRNP200 PRPF38A SLC25A22 VDAC3 RCL1 XAB2 NSD3 HMBOX1 TENM3 ASF1A SP1 RBBP4 TTC13 HCLS1 IWS1 RPS16 PPIB KDM5B DHX15 HNRNPK PPIL4 RPL14 NCKAP1L YWHAZ SURF4 EXOC4 MRTO4 SNRPG PYCR2 TMEM43 RBM17 PES1 PRSS1 RPL34 KHSRP C6orf120 PML TUT7 CHD2 CFL1 TMED10 HNRNPA1 TMEM33 SF3B5 TUBA1B RPS7 DCAF13 RPS10 RPS27A SMARCA2 EXOSC8 VCP HIGD1A ZNF274 USF2 ACADVL DNAJA3 RPLP2 SCAF4 RAB5C ZC3HAV1 SRSF4 MORF4L1 BANF1 QPCTL NSA2 PLOD3 HBA1 NCBP3 SARNP DHX30 SAFB2 MTCH2 H2AC6 ESYT1 KRR1 LGALS1 LAT2 MCM3AP TRRAP BRD7 MTA1 SUB1 PPIH NSMCE1 RSF1 POLR1H ANPEP PPP1CC RPL35A UTP14A BUD13 CDC27 GLE1 DDX6 NOP9 SUN2 SMARCC1 DNAJA1 CAPZA1 EEF1D EP300 H2AX DNAJB6 RBM28 POLR2C GAPDH PARP1 TMCO1 RPS3A NUP133 KIF2A PTBP1 BCLAF1 RAP1A RNASEL RPL19 AATF BTF3 SREK1 HSP90AB1 SDF2L1 NIFK TAF1L DOCK10 SCAF11 SMC5 PSIP1 RPL18 PRDX1 DNTTIP2 TMED9 INTS2 FBL RNPS1 ERLIN1 PNO1 PHB1 OPA1 CHCHD6 SRRT RPS4X EXOSC2 GTF3C1 RPS25 INTS6 SF3B3 RPP38 ZNF592 NVL CORO1A SEC61A1 EMC1 BAZ1A SEC63 EIF2S1 STAG2 POGZ SMC3 NGDN RPRD2 RPS23 COL8A2 LMNB2 CANX RPN2 STAG1 ZYX RAB2A HMGN2 LENG8 PTRH2 KTN1 VDAC2 CKAP4 SART1 EIF3M ATP5F1A SEC16A TAF4 RBM19 RPL36 GATAD2A DHCR7 NUCLEOLIN CTNNBL1 MUS81 INTS1 CD44 DNTTIP1 RPL23 INTS13 ZNF638 VIRMA SUPT4H1 ZNF574 HCFC1 ZNF687 CBX1 TUBG1 NUP88 TCF20 NUP37 INTS7 WDR46 GTF2H2 ALYREF ATAD2B ZNF512 TMED4 DECR2 TOE1 CPT1A PAK1IP1 HMGN3 HNRNPU ZNF451 DIMT1 U2SURP NPM3 GPATCH4 EIF4G1 TAF6 NACA HNRNPUL1 CSTA ZC3H11A SUN1 POLR1F RBM5 HNRNPA3 CEBPZ UTP18 YTHDC1 SLC25A24 HNRNPD NSUN5 ATP13A1 PABPC4 RPL13A UQCRH NOL7 TRA2B RPL32 NOM1 SEC11A GK UFL1 MCM7 SRBD1 TIMM50 POLR2B LACTB NEMF DDX3Y POLR1C MYO6 SNRNP70 RPL17 COL4A1 HNRNPDL MTX2 MAFB UBP1 SRP9 HMG20A PREB MAN2A1 RAB14 SUPT6H HNRNPH3 PFN1 H1-10 ZNF384 LMNA SYNCRIP FARSB MYO1B GALNT2 CBFB SEC23B RBM4 B3GALT6 RBM25 DHX37 PHF5A NUP214 NCAPD3 SNRPA SMC1A SRPRB FABP5 SF3A2 ACTR2 VASP NHP2 PCBP2 KHDRBS1 ASPH PPP2R1A MAN1A2 CDC73 ERP44 SENP3 ZC3HC1 ZFC3H1 SMU1 HSPD1 ABCF1 ACIN1 EED YME1L1 ACTL6A WASF2 NOL6 RBBP5 DPM1 GNAI3 TRA2A BRD1 RUVBL1 TUBB4B ALDOA RPL31 RPL38 SNRNP27 IQGAP1 MX2 C12orf43 ANXA2 REXO4 INTS5 PPHLN1 CMAS SF3A3 RB1 CSNK2B CTSD RBM7 NOL9 CHI3L1 HMGB1 BMS1 XPO1 MED4 RBM34 LONP1 RPS4Y1 MYL6 DCAF1 GNAI2 RAE1 RPL10 KAT6A ATAD3B ZMYM3 RBM3 PABPC1 RPL27 SERPINB12 HSP90B1 PHIP PSPC1 UQCRC1 TOP1 CEBPA RHOA TAF5 DCD PRDM10 HNRNPA0 PIGR ZNF148 DDX39B PLEC NOP58 MAGEB2 HACD3 RRS1 MAN1B1 NOLC1 CBX3 SATB2 RPL18A DDX50 HP HSPA1A PPP1CA ERMP1 BYSL TRMT1L ADNP HBB POLR1E MTDH ARPC3 NES MTX3 SNRPF MAD1L1 FXR2 PUF60 RPL10A H1-5 GPC4 PHF3 NLE1 SLC25A5 PRDX6 HSD17B4 CHPF2 CYFIP1 H2AC21 SUPT16H SLC25A3 WDR12 IKZF1 HDAC1 SQSTM1 HP1BP3 CSTF1 YBX1 RPS11 SMARCD2 MAGOHB SSR4 NIPSNAP3A LCP1 RPL3 WDR89 RRP7A SP140 LRRC59 NDUFA10 FUT8 MAFK ARG1 RPRD1B KDM1A FAM111A COL1A2 RPS3 MECP2 NOL10 SKOR1 TEX10 MFAP1 RPS2 PHB2 ATP2A2 PUM3 THOC3 ACTR3 OAS2 ZC3H18 TMPO WDR18 PDIA5 SNRNP40 EWSR1 SYNE3 HNRNPUL2 CPSF3 NOP10 SMARCB1 ATAD3A GTF2I ANAPC4 LBR EIF2S3 RPN1 GTF3C3 DHX36 UBTF APEX1 CAPZA2 RPL36AL HSD17B12 CUL4A NAP1L1 RPS8 PDS5A FMR1 SLC25A1 NRF1 RPL23A MPO BABAM2 LMAN2 HNRNPAB CDC16 FUBP3 GCN1 SMN1 KAT7 CCL5 LPL DUSP11 MATR3 ARID2 RPL15 FIP1L1 DDX5 SAP18 FAU STEEP1 DDX55 RER1 MEAF6 RPS9 HNRNPA2B1 NBR1 G3BP2 GNL3 PPP1CB NOP56 CHD1 RPL24 DDX31 RBM15B RRP36 AFG3L2 INTS12 GSN TFB1M NSMCE3 PLOD1 EEF1A1 MEF2C YWHAB AP2A1 ARPC1B SRSF3 MPHOSPH10 KDM3B EXOC3 ATP5PO ATAD2 DNMT1 FXR1 PLGRKT CCDC59 RSBN1 TENT4B RPS28 ZNF691 SPI1 WTAP H2BC21 HRNR BAG2 NIP7 MPHOSPH6 ARGLU1 PRPF40A ARPC2 YEATS4 RNPC3 EXOSC5 MSN RAD21 RCOR1 BRPF1 WDR5 POLR1B SP100 ACTR5 RPS12 RAN LARP1 DHX16 SLTM CCDC86 CDC42 ATF3 MEN1 RAB11B TASOR MTA2 SNRPA1 TAF1C RPL12 PPAN PRMT1 GPNMB TBP RMDN3 SLU7 U2AF1 USP39 VDAC1 CENPC PTBP3 RPL7A EIF3A SFXN3 ACTN4 DNAJC10 HDGFL2 CCT2 ECM1 MTHFD2 RPSA GRWD1 PRPF31 RPS18 NUP54 POLR1A SRSF7 RPS14 DBN1 TUBB UTP20 BUD31 DPF2 WDR74 FLII RPF1 URB1 PRKDC LSM8 MTF2 RPA1 HADHA DDX23 CHP1 SLC25A13 RPS5 ADARB1 TFEC ZC3H4 MYBBP1A SMARCC2 LRRC8C EMC7 HSPA8 RBPJ PBRM1 CAP1 SNRPD1 RFC5 HNRNPLL TPI1 SND1 CHD3 PRDX3 TUFM RPS6 DDX42 TEFM VEZF1 TRIP12 CNTRL MTCH1 POP7 TOR1AIP1 USP36 AIFM1 ARHGEF2 SPOUT1 CCNK ELOVL1 RPP30 NSUN4 RRBP1 SLC25A15 MYL12A RPS26 EXOSC1 CDC23 RND3 CABIN1 SRP68 TCERG1 MACROH2A1 STRBP ABT1 PIP IDH2 IFI16 UTP3 S100A7 PDCD11 PAF1 MMP14 NOP2 TAF15 ALB GAR1 SMNDC1 RPL7 RPL8 ANXA1 CHCHD3 RBM39 PI4KA POLE3 TFIP11 HSP90AA1 WDR26 CUL1 SKIC8 WDR75 NFKBIL1 MPG CCAR2 TOMM20 CALM1 SRCAP ANAPC5 EMG1 PLD3 ZNF316 TMEM109 LMNB1 DDOST MYOF CAPRIN1 DYNC1H1 USP7 NMNAT1 EXOSC10 GNL2 GGH PLEKHO1 CORO1C SRPRA HEATR1 SF1 S100A9 PCBP1 RBM22 MRE11 SNW1 INTS10 ERCC3 CPSF7 RRP9 SPCS3 RHOT2 LRPPRC SYNE1 RPS21 DDX3X POLR1D SF3B1 IK EXOSC9 FCF1 HSPB1 UTP23 CHLSN DDX28 EIF2AK2 TAF2 EDC4 SYF2 TXN NPM1 CPSF4 PSMA7 MYH9 PHRF1 DECR1 FYTTD1 EBNA1BP2 VIM U2AF2 RTRAF LRCH1 EXOSC3 RPL21 NDUFS3 PKM CMSS1 EIF4A3 THOC7 A2M DNAJC11 EZH2 DDX60L MTX1 LUC7L GLG1 RPL28 RANGAP1 H1-4 SMPD4 SSBP1 JUNB RACK1 SRSF10 AQR H2AC11 TARDBP PRPF3 LTF CAPG CSTF2T ZNF326 DOCK2 SRSF5 ABI1 RSL24D1 TFAM PHF14 ABHD12 NUP43 SLC25A10 RPS13 PCM1 CHERP ANAPC1 SELENOH DDX47 DDX21 PHF10 DOCK8 NOP16 PPIE RRP1 SLC25A11 EXOSC6 TPR FGF2 MDN1 ANAPC7 FDFT1 UTP6 BACC1 THOC5 EHMT2 SEC22B TGFB1 AGPAT5 SNRPB2 GTF3C5 ELOA EXOSC7 CSNK2A2 AHNAK DDX51 DDX1 JUP POLR2H ZNF800 ZNF281 CWC15 DDB1 PABPN1 GTF3C2 GLYR1 HNRNPR COIL BCCIP BLMH SF3B2 DDX41 RPL27A C8orf33 MED17 ESF1 FNDC3B CCAR1 RPL29 EIF2S2 WDR43 PRDX2 AGK ARPC4 ZNF512B STOML2 TERF2IP RPL37A ZMPSTE24 GOSR1 FARSA RECQL RBMX CLK3 TMEM131 SRSF6 HNRNPH1 KNOP1 DDX18 LRRFIP1 IMP4 MTHFD1L TBL2 NUP160 RPS15A ANAPC2 TMEM209 BCAS2 PRPF6 CPSF1 TSPYL1 ARID1A ZNF346 BRIX1 DOCK11 ILF2 CHTOP CIRBP CAPN1 PPIL1 ATP5MK FNDC3A DDX56 ZNF668 XRCC6 ZNF780A PNN LGALS7 RPL11 SNRPD3 SMARCE1 SNRPE TMEM41B RPL9 SRSF1 COL1A1 KRI1 ISG20L2 SF3B4 VRK1 NCOA5 HDAC2 RCC1 SERPINB3 TM9SF3 PGAM5 CEBPB ATP5F1B ILF3 RLF FAM76B GORASP2 RPLP0 MAFG TRMT10C RRP12 CLTC MGST3 HDLBP RIOX1 S100A8 SRRM1 LDHA BPIFB1 RANBP2 PHF6 RSL1D1 SIN3A CLPB TADA2B RPS27 SSRP1 APOOL UTP11 MAK16 HMGN1 POP5 POP1 SRP14 NF1 CDC40 WDR33 HNRNPL CARD19 FLNB NXF1 TMA16 SMCHD1 OCIAD1 TSLIG3B SF3B6 EIF3C UTP15 DHX33 PWP1 COXFA4 CDK11B RCC2 MBOAT7 SNIP1 LUC7L2 NUP35 UHRF2 NFIC MBD1 THRAP3 MBD2 SDAD1 COLGALT1 CTCF ERLIN2 BAZ1B HIRA SUPT5H NUP107 SAP30BP ZNF646 CSTF3 NUP58 COPA NLRX1 INTS4 GTPBP4 RBM10 MYO19 ESYT2 H4C1 CDK5RAP3 RPL22 TOMM22 DRAP1 MACF1 PLRG1 TSPO MYO1F SURF6 LAS1L CTSG EPB42 GOLGB1 SERBP1 UQCRC2 WASHC4 EFTUD2 RPS19 SAFB SQOR MCU RPP40 SKP1 EPRS1 FKBP8 PPIG TFCP2 BPIFA1 CYC1 LYAR SNU13 LGALS9 FTSJ3 TRIM28 GNB2 NRM ZMYM2 NONO RPL13 MTREX SLC25A19 RRP1B RMDN2 TMEM126A RFC2

Column: msb0011-0787-sd3.xlsx-SAINT-filtered_PYHIN-Unnamed_1
Caption: PYHIN proteins. These reflected the majority (345 out of 355) of the detected interactions (**Supplementary Tables S4**)
Genes (349): LYAR CSNK2A2 C5orf24 ZNF428 ATXN2 CACYBP KRR1 XRCC6 MECP2 H2AC18 RFX1 HOXA13 DHX33 DDX27 MTREX NOP56 ATXN10 STRBP ZNF711 MOV10 IGF2BP1 MKI67 SMARCA5 ADAR HSPA4L NARS1 CAMK2D DHX57 MGA BAZ1A ALDH3A2 PELO MYBBP1A HAT1 PNO1 ACTR3 EMG1 GTPBP4 AATF DNAJC7 BTF3 DAXX ZBTB39 ABCF1 KIF5B H1-10 NBN MPHOSPH10 CCDC137 URB2 NCOA5 PWP2 SURF6 NVL MAP1B TRIM27 DDX52 S100A8 TENT4B MACROH2A2 DDX24 WDR12 WDR36 FSCN1 UBN1 MBD1 RAI1 FKBP4 DHX30 RACK1 WDR46 SDC2 TFCP2 SDC1 SLTM SPATS2L RRP12 PARP1 DNAJC9 AIM2 PPP1CC RBM28 TFAM UCHL1 XRCC5 SUPT16H NOP14 THEM6 PES1 ZNF646 LIG3 PDIA4 NSA2 TFAP4 ZCCHC3 NAT10 RAD50 LARP7 URB1 HTATSF1 NR2C2 CTCF WDR75 TBCB DDX21 BEND3 UTP4 CHD4 WDR43 LENG8 NOP53 FTSJ3 NOC3L DNMT1 NR2F2 RNH1 RPP30 FEN1 HSPG2 SDCBP TEX10 RBM34 RRP8 NKX2-4 SRRM2 DDX51 NHP2 H1-2 GATAD2B RCC2 STAU2 PSMC1 PPM1G ZMYM4 NOL8 CABIN1 AGRN TWNK SPOUT1 SARS2 BCL11B SMARCA1 LARP4B COPA EIF3L MDC1 SAFB MCM4 MTA2 DDX6 ZSCAN25 ZNF384 PNP GAR1 USP36 CENPV PML IFI16 MRTO4 UTP14A EXOSC10 MNDA XRN2 FOXC1 DDX50 USP10 NOP16 BMS1 UTP6 SATB2 EMD BRIX1 NSUN2 SATB1 CTSD PPP1CB PABPC1 PARP2 REXO4 IGF2BP3 USP7 DDB1 GLYR1 ZNF444 UTP15 MRE11 NKRF SERBP1 COL18A1 SAMD1 BOP1 HUWE1 PELP1 TBL3 RCN2 NOL9 NOL6 NOL11 DDX18 ZNF740 CAPRIN1 EBNA1BP2 XRCC1 UTP18 TFAP2A BAZ2A TRMT1L PHIP SUGP2 RSL1D1 RPF2 RBM12B YWHAH H2AX RRP1B TBP BANF1 CHMP4B PYHIN1 NIFK LLPH PEG10 NOP2 NUFIP2 NUDT5 RRP15 MAZ LARP1 GTF2I MCM2 PABPC4 TTF2 EXOSC3 H1-4 PLS3 GNL3 ATIC TMPO NSD2 RRS1 G3BP1 VARS1 ATRX JUN DDX54 EIF3A LAS1L FAM120A POP1 HIRA NUP153 YTHDC2 PPAN EEF1B2 ISG20L2 TCF20 ZBTB44 YWHAG WDR3 UTP20 TSR1 LARP4 TFAP2C SNRNP70 HELZ RRP1 RBM19 DDX47 S100A9 VRK3 RPF1 DDX31 ZBTB33 GPATCH4 ZMPSTE24 PWP1 HDAC1 MAT2A DDX10 BCL11A RANBP1 CBX5 HDAC2 NOL10 CEBPZ SAFB2 LAMB1 PDCD11 SUPT5H LEMD2 H4C1 RRP7A BYSL RIOX1 NGDN UPF1 PHF14 EXOSC7 BAZ1B NOP10 KRI1 STAU1 RREB1 NOC2L DKC1 ZMYM2 DDX39A CCDC86 U2AF1 POT1 RSF1 TFE3 FBL NUMA1 ATXN2L CCAR2 PUM3 GRWD1 ATP6V1B2 LAMC1 NOP58 IKZF5 MAK16 ZNF148 HMBOX1 EXOSC2 DNTTIP2 MTA1 C1QBP PGK1 HP1BP3 GPC4 CHLSN PAK1IP1 CASC3 MSH6 ZC3HAV1 KNOP1 UBN2 DCAF1 EIF3C ADNP RBBP7 DCAF13 RING1 EXOSC6 SENP3 GNL2 TRIP12

Column: msb0011-0787-sd7.xlsx-Sheet1-Unnamed_1
Genes (2296): SDF2 RPS20 LGALS1 SYT11 FRYL RBM3 BUD13 MAP7D1 RIOX2 NIP7 NUP42 NOL10 SNX3 RPL5 PGAM1 DDX47 RPS17 EPS8 DCAF7 SERBP1 PARD3 CTCF RPL4 EIF3A MRPL47 RPL30 PARN PITRM1 RAP2A VPS18 MRPS9 G6PD CBX3 ZC3H7B CAVIN3 NSUN2 MAGOHB CDC42 NDUFA10 DES USP15 CHERP SYMPK DDX41 ACSL1 AZGP1 ATP6V1A RPS29 CYP51A1 RPS9 DTX3L ERH PCYT1A PRDM2 ZNF574 OGDH ATP2B4 PRDX2 LSM14B MAPK1 RPL18A ABT1 TCF20 MAN2A1 NSDHL DCTN2 NUP160 DDX10 EWSR1 SLU7 PDIA6 PAK2 NUP188 TRIM56 NUFIP2 WDR77 ARF3 ATL3 EMILIN1 NOLC1 PPP2CA NRP1 PPHLN1 RTF1 PSME3 DNAJC16 SRRM2 PDIA4 P3H1 SON BCLAF1 PPP1R12C ILK RHOA CENPC NOP2 CPNE3 KIF23 NSA2 GRWD1 PIK3R4 GTF3C1 PHF10 DDX21 TAF15 EDC4 STOM COL2A1 PPIL4 HNRNPA0 LAMA4 EHD3 DDOST SYNPO2 WNK1 SRBD1 NOSIP TSLIG3A ERLIN2 ELN MTHFD1L DSG1 SECISBP2L FRG1 UGDH GOT1 DNAJB4 PCMT1 SUCLG2 ANXA2 SKIC2 PRPF38A ZEB1 AHNAK KIF4A PSMA7 RPL32 TLN1 PLOD3 FAM120C SLC25A24 USP53 CCT3 SMC1A RASAL2 DDX18 NSF LIMD1 RPS15A DSTN CKB ANGPTL2 SNTB1 ADSL TALDO1 CPSF7 H1-10 LMNB1 FCF1 TBCB SPEN C4A NR3C1 TARDBP P4HA2 B3GALT6 FKBP8 COL12A1 ALB AKAP13 DDX39B TJP1 HP1BP3 SRPK2 FLNB CALM1 FXR2 RPS11 PRDX3 SFPQ OAT PSMD11 TXLNA RAB13 TKT DYNC1I2 ARGLU1 NUP35 RAB3D TERF2IP ITPR3 EIF3C RPL36A LAMC1 ANAPC1 ACOT9 TMEM214 MAGT1 EMC1 EEFSEC MRPS22 EIF4A1 PGK1 USP5 GPX8 CBX5 SENP3 RCC2 VDAC2 NDUFS1 TAF9B DHCR7 CIZ1 COL5A2 NF2 GDI2 RAF1 APOL2 HLA-B NHP2 ATP6V1C1 PKP4 RPLP2 PRPS1 HNRNPF ERP29 AKAP9 YBX1 CCT2 WDR5 ZNF318 NAGK SACM1L NPM1 ITGA3 PRDX4 AKR1C1 RIN1 PDLIM1 LTA4H SF3B3 EIF1AY ESYT1 NOL8 VCL STUB1 CCN1 GLIPR2 TUBB2B APEH LEO1 KIF20A NOM1 CAT PHB1 RRP9 ARHGAP17 MAK16 RSL1D1 FBN2 ACO1 HCFC1 DOCK7 MYADM GBE1 H1-1 PRKAR1A ASPH COPG2 C1QBP FBN1 MTCH2 RPS26 SMARCA2 C12orf43 PRPF8 EHD1 USP10 ACTB TCAF1 UTP6 SRSF1 PYHIN1 CIRBP BRIX1 DSP CTSK MOV10 H2AZ2 ELOVL1 HBS1L IPO8 SMARCE1 TBC1D17 TMEM200A FNDC3A DHX37 ARG1 NIPBL COLGALT1 SMARCD2 GMPS MAGED2 FERMT2 SYNE2 FABP3 TMOD3 INTS1 WTAP TUBB6 RAI1 ITPRID2 CNBP PRR11 SEC16A IGF2R WDR18 RBM14 TRIO EHD4 JAK1 CHMP1A MXRA8 MBD2 NOC4L SHMT2 RPS14 MACROH2A1 SNRPA1 RBFOX2 TRIM21 NOMO2 RAE1 SMARCC1 JCAD NOC2L SMARCAD1 UACA ACBD3 CFL2 PSMA3 PRPF40A PHF5A ZG16B WIZ TOR4A CTPS1 MX1 RPLP1 HSPB1 PPP2R5D PPP1R12A CSNK1E CDC40 SDC1 ATAD2 GIGYF2 RPL22 DOCK10 TBL3 XPNPEP1 SNRNP27 STRN3 OGT PDS5A KLC1 RCL1 STRN4 USP39 AKAP8L NLE1 SNRPC VPS39 MAN1B1 ERCC5 FIP1L1 HUWE1 MAP4 RPL36AL TBK1 H1-2 PSMB2 RBM12B ATP5F1C DECR1 SCRN1 RPL27 RPL3 LRRC59 DNMT1 RNH1 PFKL MRPL22 PPP2R2A POF1B SRSF2 NFRKB SAMM50 EXOC4 XRCC6 KPNA6 PABPC1 FBXW11 GDI1 STRIP1 IPO9 ATXN2 TRA2A IPO5 KPNA3 REXO4 SERPINE2 ERGIC1 ZNF281 RAB5B PPM1G DDX56 RUVBL1 SUMO1 SNX1 ACLY ACTA2 PARP1 GNAS SEC23B ITGB1 PLS3 SCAF11 SRP54 EXOSC2 PLEKHA5 TOP3B PLOD2 RSBN1L EIF3M VPS11 PAF1 FADS2 SLC25A5 GTF3C4 MYCBP2 MAP7 STK3 DNAJB6 VPS35L PTPRF EXOSC6 LRP10 CS IGF2BP1 LBR MYH9 PARD3B MRPS28 WDR1 LRRC15 C1R MTA1 LAPTM4A SEC23IP DUSP11 TASOR2 TNS1 SLC25A12 RPL35A FN1 SRSF10 CNP SNIP1 IGF2BP3 SMPD4 XRN2 SSBP1 TUT7 RFC1 USP9X CNOT11 EEF2 AARS1 MPRIP NME1 POP1 SMARCA5 ILF2 RBM17 CWC25 LARP4B S100A13 CCT6A PHLDB1 FYCO1 GLUL RAD50 DNAJA2 CAST ARPC2 SMARCA4 H1-0 AP3S1 ELP1 PSMC4 H2BC21 KIRREL1 TSLIG3B ZFC3H1 GAR1 MSN NARS1 PSMD2 AFF4 OPTN DNM2 NOA1 FLNC AFAP1 CAPZA2 GNB2 PCK2 SERPINE1 RPL8 PEBP1 SAMHD1 ARF4 RTCB RPS27 ACTR3 HNRNPK TBX3 EIF4G2 ZNF598 ACTR2 SMARCD1 ANXA4 PLOD1 GMPPB PSMD14 TCP1 RPL7L1 C6 PCDHGB3 BAZ2A PPFIA1 POLDIP2 HNRNPH2 EXOSC4 SPATS2 SLC25A1 LARP7 MYH10 ZBTB21 PBK MTMR6 RPL19 HAT1 SLFN5 KTN1 URB2 GK DDX31 RANBP2 CKAP4 EP400 RPS27A NMT1 HERC2 MYLK TMEM33 DNAJC13 UBTF AGRN BICC1 DRG1 INF2 RAB3GAP2 WDR43 SEC24C LTF SNX17 ZC3H4 MRPL11 POM121C MRPS23 HRNR MRPS34 CDKN2AIP TRIP12 STT3B NCOA5 TBL2 SF3B1 CCAR1 CEMIP ACAT1 C1orf35 PCOLCE TNRC6A RSF1 TUBGCP2 DDX17 AP2A2 CRISPLD2 PLCD1 NF1 TAGLN2 SRP68 GATAD2B NUMA1 HMGB1 GTPBP1 UBAP2L TNS2 GPATCH4 COPE TRIP6 YTHDF2 NES GCN1 IL36G EIF3E SRSF5 ABCE1 CKAP2L MARCKS CTSZ ARHGEF17 WDR75 PTPN11 ARHGEF40 PSMB7 SUPT16H MYL6 RANBP3 MRPL41 TRA2B BIN3 ZNF326 C8B ZC3H13 FKBP10 MAP4K4 RPL7A FHL1 MRPS7 SQOR MYEF2 ZFP91 LLPH ANXA6 FLG2 CAD FRMD6 SEMA3C PLD3 LGALS9C SPTY2D1 TBC1D5 PSMB1 GAS6 THY1 HSPA4 CKAP5 RRP15 NUP62 PHGDH SRGAP1 PFKP ATAD3B PRDX6 GART RRP1B TOM1 LOX ALYREF CTSA CHMP4B RAC1 ERI1 UTP4 ZNF579 MSH6 ERC1 PKM EIF2AK2 SNW1 GALNT2 EFTUD2 UTP20 LARS1 DARS1 TUBA1B SEC31A CTBP2 EPG5 RAB18 PRKRA RPS5 MTREX PPP1CB MPO VAT1 FHL2 FSCN1 SFXN1 MYO1D ISG20L2 LPP RPL15 EIF2S1 RPS2 SKP1 SNX6 CAV1 PIP BRD1 BPIFB1 TELO2 NANS TMED10 MDN1 SEPTIN11 KARS1 FHL3 ZMYND8 NDUFA9 CAPN3 ATP5F1A AAK1 YME1L1 TAF4 RPS4Y1 PHIP RPL34 KPNB1 H1-3 ERCC6 HSD17B12 NMNAT1 RHOT2 POLR2H CDC42BPB RER1 WDR24 IFIT3 LMNA CORO1A RCN2 SUN2 RPL13 HDAC5 MAP1B COPA ZNF512 SLTM COPS5 USP14 TCF25 CAMK2D TTN SURF6 NCOA4 DLAT YWHAG ARHGEF1 MYO9B DDAH2 CDC27 SMARCC2 AK1 PTGES3 LSM12 NUP88 PHRF1 NOP58 LRCH1 RBM5 TSN DDX3X TAX1BP1 DHX9 RPS4X AP3M1 PA2G4 GLUD1 RAB5C ITGA6 CBS BIRC6 CYFIP1 WDR3 PRMT1 TMTC1 APOB CNOT2 RMP64 PARVA DHX15 ALDH1A1 APTX GSTO1 SPTAN1 ACTR1A TEX10 DDX46 ETF1 DYNC1LI1 FARSB ALDOC ANKRD17 NEFM RPSA TAP1 NUP153 TIMM50 POLR2E NUP98 MACF1 PSMD3 CPT1A PLIN3 FAM120A RAB7A SBSN THOC2 XPO5 RHOC MRPS35 HNRNPA1 COL6A2 RPL28 SEPHS1 PRKDC SMC4 EIF4B SLC25A13 SEPTIN7 PSMC6 SPOUT1 ZCCHC8 GNB1 RAB2A MRPL15 RARS1 MTCL1 PRR14 DDX3Y OTUD4 GREM1 UPF1 XRCC5 RCN1 EML4 PTPN13 ATP6V0D1 CUL3 RAB11A STARD13 SNX9 UBA7 VIRMA RAB3B FLII MRPL4 RPL37A CLIC4 EMD RBM8A FKBP9 CCT8 FBXO11 RELA TUBB4A SRPRB TES NAP1L4 WDR46 PSMC5 TF RIOX1 IMP3 LGALS7 HDLBP ANPEP CNOT1 DKC1 RPL23A HSD17B10 SUN1 AATF CLTB RPS16 STAT1 HNRNPA3 PPP6R3 POGZ OXSR1 VPS16 MMS19 PRPF19 COPB1 MEPCE RIF1 AHCYL1 RANGAP1 SRSF7 TOR1AIP1 RPN2 OASL SYNM CLINT1 TFAM NONO SACS ARPC1B DEK NCBP3 HM13 PBX1 GMPPA PCID2 RPL26L1 ECPAS EIF3K ZNF668 OBSL1 RAB34 NOL7 STOML2 NCBP1 UTP11 PAICS MT-CO2 IFI16 WASHC4 CASC3 PPIL1 DST GAPDH USP7 MAPK3 CFAP20 PKN2 ALDH7A1 COL6A1 EIF4A3 KHDRBS1 TMEM209 INA MDH2 AP3D1 DYNC1LI2 MTA2 ALDH1L2 NAA30 ANKFY1 CD44 CSK STAM2 SAE1 MYL12B TUBA1A H3C15 VASP LONP1 MYO1C ANKRD28 TMEM59 IDH1 HK1 RADX HIRA GSTP1 SUMO2 EHBP1 HNRNPH1 RRM1 SCYL1 AP1M1 DECR2 MACROH2A2 CENPB CCN2 HSPD1 ST13 RNPEP CNN2 PIP4K2A NIBAN1 SERPINB3 CC2D1A RALB RECQL TMEM43 AXL FKBP1A RRS1 HARS1 NUP210 STK24 EIF2S2 STRAP ME1 C5 MUC5B SF3B6 RPL31 NME2 UTP15 SLIT2 PUF60 ZNF185 DHX29 COL18A1 MAT2B KMT2A RPL10A SLC25A11 APOA1 S100A11 S100A7 H1-4 SUZ12 MRTO4 ARPC3 FGF2 SAFB2 RAB1B PRRC2C WDR11 VDAC3 NRF1 BAZ1B PCBP2 EIF3H GNL3 DNAJB12 GSDMA DDX28 FXR1 PDIA3 TOP2B ADD3 IARS1 WARS1 DVL2 DDX5 PSMB4 ITPA PLCG1 DNAH17 CCDC9 NXN EPRS1 AHCY NUP133 HDGFL2 PALM2AKAP2 UTP18 PDXDC1 CSPG4 AIFM1 EFEMP2 SEC61A1 RBM7 PSMA4 HNRNPU SERPINB6 HADHB PGRMC2 DPYSL2 STEEP1 PRDX1 GANAB PARK7 PFKM RALA LEMD2 RNF2 UNC45A RPS21 CLTA TMEM165 SNRPD2 PGM3 PLRG1 MBOAT7 CDC16 PKP1 ALDH16A1 TFIP11 CCDC86 RBBP5 PPIL2 YKT6 TNPO3 CCDC9B GLYR1 VPS26A RAPGEFL1 MIF CTNNA1 MATR3 FMNL3 CWC22 PPP3CA RPL17 CDK9 TUBB4B SLC25A3 IPO7 PSMD12 NUP37 PCDH18 ARHGAP1 PURA CAMK2A ASCC3 DIAPH3 DCD PSIP1 SSR1 CDC73 MRPS18B MAT2A SRSF3 RPL13A THOC1 TFPI2 CTR9 TJP2 DHX8 KIF2A SIPA1L1 PEAK1 NUP58 RPS23 YLPM1 GSPT1 NELFE DDX6 DDX27 PELP1 EXOSC7 RBM39 SNRPE NEDD1 WBP11 RAB3GAP1 SUB1 OCIAD1 PRSS1 DIS3 HLA-C RPL12 JUP NUDC PALLD TCOF1 TRIOBP TBCD DICER1 ASNS ANXA7 TTF1 MMP2 CCT4 SNX2 PRKAA1 DAXX HELZ2 CEP128 RHOG CHLSN PTPA PDCD4 TRMT1L NR2F2 CHTOP RNF6 PPIA RPS15 WDR33 HNRNPDL ABLIM3 NCKAP1 GATAD2A HACD3 MRPS27 AMPD2 TUBA1C VPS35 MYO1B PAPSS1 NEK9 PSMC2 UBR4 PHF2 PSMA6 HNRNPM MRPL39 SRSF9 DYNLL1 STX7 FLT1 GTF3C5 CLUH RPP30 SPART PRKCSH CSNK2A1 RPF2 MLF2 NCOR1 PSMB3 RPS10 ABCF1 DCTN4 UTP3 PRRC2A CDK11B SF3A1 FTSJ3 HTRA1 UBA6 ALDH9A1 SRM HNRNPH3 CUL4B XPOT UQCRC2 TGFB1I1 NACA MRPL13 MIOS PPIB PSMC3 SART1 PAFAH1B1 BCAS2 CDYL PRMT5 TP53BP1 MTX2 ZNF638 PPP6R2 UAP1 PDLIM4 ZBTB11 ARHGAP29 CALCOCO1 SPTLC1 ARMC9 HSPH1 RRAGD RRAS2 NSD2 KRI1 PSMA2 SF3B4 DNAJC10 ARHGDIA ALDH18A1 PDCD11 SKIC3 ABI1 ATP5F1B SH3BP4 POLR2C ZNF217 HNRNPA2B1 YWHAZ DDX42 TPP2 UGGT2 WDR6 PTPN14 COPS7A CDK5RAP3 RNF213 IRS4 SRSF6 EMC2 MRPS17 CSTA ODF2 GRB2 SSR4 PRPF4 KEAP1 RPS25 CORO1B ATXN2L YWHAE AIMP2 BPTF PPAN POLR1C ADD1 CPSF6 PLEC DDX51 SRP19 PALS1 CDCA8 G3BP2 MVP CBX1 ETHE1 ZCCHC3 ESYT2 SUPT5H NXF1 CALML3 GSR YBX3 LOXL2 TPI1 PGM1 SLC3A2 SF1 WASHC5 EIF5B ITGA2 RBM34 FTH1 RND3 MECP2 UBA1 CHMP2B CHAMP1 CCDC8 NFX1 SDCBP HSPA9 CALCOCO2 XAB2 CAVIN1 ATP6V1H MMP1 PSAT1 ANXA3 RALY RFTN1 IARS2 ZC3HAV1 NUP205 HAL ATP2C1 NSD1 NUP107 HNRNPL ILF3 SF3A3 EPPK1 UBE2N AKR1B1 GOLGA3 FLOT1 NOP56 THAP12 TARS1 MPG CALD1 TRIM32 CAPZA1 CAAP1 PGD STAU1 HDAC2 KNOP1 RRBP1 COIL FUBP3 U2AF2 LYAR ECHS1 YWHAB GSK3B CNOT12 LAMB2 IMPDH2 CRIM1 DIP2B TMPO GZF1 SNRPF SRPRA CEP170 TRMT6 SDHA DAB2 TECR C8A RPL27A DNAJB11 IGHMBP2 NUDT21 H1-5 ATP2A2 P4HB CSE1L SMARCA1 FKBP15 U2AF1 AKAP12 EIF3F SND1 MAGED1 FAF1 ARID1B ETFA PIP5K1A CHD4 ANKRD13A LUZP1 RAB32 DMBT1 NEXN MYO18A TERF2 CTSB BTF3 OTUB1 RAI14 SUPT6H TRIM26 BOD1L1 HSPA8 ZYX WDR12 CCT5 VCPIP1 SNRPD1 THBS1 CLTC DIMT1 FAP MICAL2 TRIP4 OGFR SLK PTPRS RPS6 STARD9 TNRC6B EIF5A SCFD1 TRRAP EHMT1 ACP1 TNPO1 MOGS GTF2F1 MAVS ERLIN1 TPM4 KHSRP IFIT5 PNO1 AQR SYNPO TP53 CFAP410 MAP1A JUNB PPP1CA SEPTIN9 ITGA5 AK5 PHC2 TUBA4A PIGR LDLR CDC37 CAPZB NIBAN2 FH CDK1 HSP90AB1 LMNB2 RNF214 SPATS2L ACACA NOP53 COPG1 ARHGAP22 FLG TP53BP2 PBXIP1 PDHB RBBP6 RPL6 OSBPL8 NAPA NAV1 RFC3 ATP13A1 PRPF6 MYO6 STAU2 CYB5R3 LRP1 MFN1 BMP2K CRNKL1 KANK2 CTTNBP2NL ITM2C UTRN FASN NFATC4 DHX33 MCM6 GNAI2 THRAP3 RPS24 TIMP3 PRKAR2A ZBTB38 LUC7L3 COPS8 CPSF4 RPL38 GLS ARMCX3 AFG2A ERBIN RDH11 KPNA4 NRDC NBR1 RRP8 RPL24 NOC3L MPHOSPH10 PRP4K PSMB6 KIF5B GGCT FARSA CCDC137 ACTN4 CLASP2 TDRD3 RPLP0 DNAJA1 TRAP1 MCM7 BLVRA RPS7 POLR1A ACAA2 RCN3 WDR82 PGRMC1 NID2 ARPC4 RNPS1 SEH1L LZTS2 PHB2 LMO7 PML AAAS PPP4R3A PDGFRB XRN1 NUP50 HSPA2 TOP2A TSPYL1 FLNA BPIFA1 ATRX CLASP1 ZNF622 PRRC2B HLA-A PNN ANXA11 LMAN1 LEMD3 PGLS FAR1 EHD2 CDK13 PGAM5 SH3GLB2 CGAS PPFIBP1 RPS19 PTK7 NEMF TUFM PDLIM7 CAPN2 RAB1A NOP16 POLR1G CLIC1 STRN PARP14 IGFBP5 MRPL38 ARF6 SNU13 EIF2A DPYSL3 HRG RPL7 CORO1C SUGP2 DHX57 RACK1 PSME1 TUBB DNM1L PYGL RBM25 COL1A2 ARFGAP2 INCENP SVIL IMMT PCM1 RPRD1B FUS CCAR2 POLR2A RPL18 DDX1 RTRAF CPSF1 ATP5PO CIT MORF4L2 EXOSC3 LTV1 LGALS3 PEPD ACIN1 MCM5 TFG SH3GL1 ZNFX1 TXN TWF1 H4C1 MRPL24 YARS1 THOC6 CALML5 BPIFB4 CTNND1 PRPF3 EMILIN2 EZR RPN1 DHX38 OSBPL5 DDR2 SSRP1 UBE3A SDF2L1 ACTL6A HEATR1 CAND1 RACGAP1 RAB21 TGM1 EARS2 RPL22L1 ADAMTS1 RPL11 PNPLA6 FHIP2A SAR1A LDHB PSMC1 SLC25A6 ZFR PYGB FABP5 TRIM41 CHD2 ATP6V1B2 SLC1A3 PELO SHROOM3 TSR1 CPSF3 GIPC1 GET4 GNG12 UFL1 PFN1 EXOSC9 SURF4 HADHA SNX5 RRP12 EEF1G LMAN2 EED PRPSAP1 YWHAQ ACSL3 SRRT CCDC59 GPI KAT7 SH3KBP1 VAMP7 SPCS3 MDC1 CACYBP BUB3 CTSD SP100 CTIF CBX6 NPEPPS MRPL21 MICAL1 CENPQ GSN RBM10 EEA1 ACTN1 COPS3 PHF3 NKRF EEF1E1 XPC SEC24D UBAP2 CEBPZ ARCN1 ATIC BMS1 ATP5MK LARP1 LUC7L2 FBL CAPN1 UBN1 ENO1 AP1G1 HNRNPAB LACRT CSTB PTPN9 GOT2 GOLIM4 VCP RAB14 RNF40 TBC1D15 PCBP1 HNRNPUL2 ERP44 SAP18 SMU1 MX2 PAXBP1 ZC3H11A DLG5 HNRNPUL1 RPL36 GNL3L STT3A EIF2B5 ACTBL2 BAZ1A RMDN3 SQSTM1 ALDH2 SMC2 IDH2 CARM1 DIAPH1 ZBTB4 CBR1 SPTBN1 RBMX SEC63 ARHGEF2 RBMS1 WDR36 SORBS3 MKI67 RAB6A PABPC4 HSD17B4 DDX60L TSPYL5 MORC3 SPECC1L RPS6KA4 MRPL9 LUC7L RFC4 AIM2 NOL6 EPB41L2 CACTIN MYO5A SEC13 CCDC80 SMTN PXN NGDN LIMA1 ZCCHC17 MRPL49 AHCTF1 GTF2I MYBBP1A IK RPL9 SF3A2 UGGT1 LAMB1 SNRPA SSB EIF3B RAB5A CANX ZC3H7A RPS13 SCAF4 RANBP1 RPS3 SDAD1 SLC16A3 BRPF3 PUM1 AHDC1 PLAA MRPL44 MRE11 TGM3 PTBP1 GADD45GIP1 FNDC3B CENPV COL6A3 YTHDC2 PSMA5 LZTR1 MFAP1 DBNL SRP72 RIOK2 IQGAP1 PUM3 YWHAH HYOU1 PXDN NUCLEOLIN MRPS16 CAPRIN1 ACADVL SMC3 TAF5 SNTB2 NUP93 USP36 GEMIN5 SF3B2 RNMT G3BP1 H2AC21 ASF1A NASP SERPINH1 GPC1 DHX16 SAP30BP AHSA1 EGFR CASP14 RAN SERPINB2 DPM1 PIK3C3 ATXN10 DDB1 TGFBI HNRNPD EEF1D VARS1 LSM14A ADNP KDM1A A2M SENP1 TRMT61A SDC4 ANXA5 DLD ACSL4 NOL9 APOD NNT LASP1 SNX18 UHRF1 ACOT7 SIN3A C3 CRYAB LAS1L S100A9 DNAJA3 ATAD3A RPS28 ANLN SULF1 MIB1 NVL CAPNS1 PDCD6IP SGCD SYDE1 BAG2 MAP3K20 ARMCX1 PSMA1 HSPA5 MRPL37 SLC38A2 SYNE3 TNC PNP HTATSF1 PTCD3 UTP25 BCAP31 DCAF13 MTDH XPO7 RBM6 HSPG2 AHNAK2 CD109 RPS18 ABCF2 USP47 IFIT1 TRIM25 MYOF SKIC8 BYSL EIF4G3 CDSN NIFK FAM169A DLST RHBDF1 COL3A1 HELZ VDAC1 QPCTL LSG1 H2AC11 MXRA5 RBM19 KIF1C NAA15 MGST3 CTTN PARP4 AKAP8 SYNE1 HNRNPC MRPS26 HSDL2 EBNA1BP2 ANK3 SNRNP40 CSRP2 DYNC1H1 RRP7A KCMF1 ARHGAP24 CSDE1 CALR FMR1 CLPX APOBEC3B HNRNPR BOP1 PICALM SYNCRIP DIDO1 LDHA PPP1R18 NAT10 GPNMB MUC5AC ESD DAP3 PPA1 ZC3H14 CDC5L LRPPRC SARNP ADAR CNOT10 TENT4B SRPK1 ABCA1 GBF1 STAT3 EIF6 ISY1 DDX24 GFPT1 UBE2M ARID1A PSMD1 TUBB3 PWP1 SEC22B MMP14 GPX1 ROCK2 AP2A1 RPS3A GTPBP4 RFC2 NDUFS3 NOL11 CAPG EIF4H APPL2 NRBP1 HOOK3 PSMB5 SEC24B DNAJC9 NDC1 VCAN SMNDC1 RPL26 GRN PCNT SERPINA1 IPO4 TUBGCP3 HERC4 CARS1 NUP214 SNRPB SNX8 BAG6 ASCC2 HSPA1A EIF2B1 AGO2 TXNDC5 PES1 USP48 RBM28 CHMP5 TSG101 U2SURP TMOD2 PAPSS2 RBM15 POLR2B EIF3L RPL14 MARK3 SRP14 GTF3C3 CENPF SEC61B PDLIM5 NUP54 UCHL1 LOXL4 ATP1A1 SLAIN2 HBA1 TPR TLN2 FLOT2 ATP5MG JUND PLXNB2 VAPA COPB2 PHF14 COPS4 ARID2 MCM3 GJA1 DENND2B MAGI1 TXNRD1 HSP90AA1 HCFC2 ARL6IP4 STIP1 MRPL20 ACO2 POLR1B SNRPD3 SMCHD1 ELOC EIF2S3 LIG3 ARID5B EIF4G1 VIM TWF2 AURKB ARL1 OSBPL3 RPS8 MYO1E RIC8A NUP43 CTNNB1 PPP1CC PCNA ANKRD11 S100A4 FYTTD1 SLC1A5 FARP1 DDX50 ALDOA SEC23A RUVBL2 LRRC47 DNAJB9 MME GPS1 GLE1 SYNC SART3 POLDIP3 ZC3H18 COL1A1 LRRFIP1 THBS2 OSBP SNRNP200 RPL35 SMURF2 COL15A1 CCT7 IQGAP3 ACTG1 SEL1L S100A8 TASOR ATG3 SCAF1 FAM111A TGM2 CDC42EP1 GOLGA2 TNS3 MRPS31 NQO1 XPO1 EXOSC10 SAFB CCDC88A C8orf33 JUN DHX30 ANXA1 CPNE1 HSP90B1 AP2B1 RBPMS FANCI LARP4 MDH1 SERPINB12 NUP155 GRSF1 KDM3B TFRC ELAVL1 DNAJC21 STAT6 PHF6 PFAS UGP2 HEBP1 LYZ BUD23 RBBP4 MTCL2 NIPSNAP2 ZW10 SRRM1 EIF3G ATP2B1 EEF1A1 EIF3D TIAL1 EIF3I UTP14A NUSAP1 AIP FBLN2 DCTN1 PWP2 TOE1 EXD2 PPP1R9B DNAJC11 PABPN1 DHX36 IGF2BP2 LSS CHCHD3 RSRC2 MRPL1 PRPF31 YTHDC1 GNL2 FAM120B NOP14 NAP1L1 CFL1 RPS12 AP3B1 CSNK2B AP2M1 RPL23 C7 BANF1 SNRNP70 USO1 ZNF800 KRR1 NT5E TOP1 DDX54 MCM2 CNN3 PRRX1 EXOSC8 TAGLN SPAG9 CAP1 PHLDB2 GSTM3 PSMD13 P4HA1 SFXN3 PIK3C2A EHMT2 RPL29 DBN1 RPL21 MTHFD1 PAK1IP1 RPL10 HBB SERPINC1 NUP85 RAP1B DNTTIP2 EPS15 TRIM28 AIMP1 DSC1 FILIP1L ZMYM4 NDE1 VTA1 GOLGB1 DDX23 PDGFRA RAB11FIP5 APOBEC3C CDCA2 MRPS15 KPNA1 EXOSC1 KPNA2 PBRM1 NAE1 RTN4 CCNK PPP2R1A ARHGAP21 MBD1
